Paper: PMC10111372
Gene lists read by software from the paper's tables and supplementary files (Rummagene). Names were converted to human gene symbols, whatever the organism studied; row order is not kept.

Column: fimmu-14-1136749.nxml--Unnamed_0; Table_1.xlsx-suppl_Table_3-Supplementary_Table_3_Difference_between_cytokine_and_chemokine_secretions_according_to_maternal_sampling_season; Table_1.xlsx-suppl_table_4-supplementary_table_4_influence_of_gestational_age_on_cytokine_secretions
Caption: summer, while IL-9, IL-13 and IL-17A were higher in PHA-activated autumnal samples, and IFNα (R8**4**)  Difference between cytokine and chemokine secretions according to child gender MaternalnBasalIL8IL12§MCP1RANTESPHAIL2IL4IL9IL10IL13IL17AIFNgTNFR848IL1bIL6IFNa
Genes (12): IL13, IL2, IL6, LBR, IL10, CCL5, TNF, IL4, CCL2, CXCL8, IL9, IL17A

Column: Table_1.xlsx-suppl_Table_1-Supplementary_table_1_Raw_and_imputed_corrected_and_log10_transformed_values_for_maternal_samples
Caption: observed quality of the sample (only for CB). These technical variables are described in **Supplementary Table 5**  Click here for additional data file
Genes (12): IL6, IL13, IL9, IL2, CXCL8, CCL2, IL17A, CCL5, TNF, IL5, IL10, IL4

Column: Table_1.xlsx-suppl_Table_2-Supplementary_table_2_Raw_and_imputed_corrected_and_log10_transformed_values_for_cord_blood_samples
Caption: observed quality of the sample (only for CB). These technical variables are described in **Supplementary Table 5**  Click here for additional data file
Genes (11): CCL5, TNF, IL2, IL13, IL6, IL9, IL21, CXCL8, IL10, CCL2, IL17A
